Paper: PMC12075957
Gene lists read by software from the paper's tables and supplementary files (Rummagene). Names were converted to human gene symbols, whatever the organism studied; row order is not kept.

Column: fphar-16-1573032.nxml-TABLE_3-Gene_names
Genes (6): CRABP2 RBP1 RBP4 RDH10 RDH13 RXRA
